Paper: PMC12126482
Source: Rummagene, which extracts columns of genes from supplementary tables. Genes are given as human symbols even where the study used another organism, and not in the table's order.

Column: 41467_2025_60405_MOESM1_ESM.pdf-4-Unnamed_1
Genes (20): ADCY3, ADORA1, CD200R1, CD28, D2HGDH, G3BP1, GLB1, HBS1L, HPCAL1, IL18R1, KLF15, LPP, NDFIP1, NPR3, PPP1R11, SATB1, SLC7A11, TNFRSF8, WARS2, ZNF366

Column: 41467_2025_60405_MOESM3_ESM.xlsx-Supplementary_Data_1-Unnamed_1
Genes (10): ADAMTS4, CD28, CD36, GATA3, IL18R1, MUC16, NDFIP1, PPP1R11, SMAD2, TAGLN

Column: 41467_2025_60405_MOESM5_ESM.xlsx-Supplementary_Data_3-Supplementary_Data_3_Proteomic_analysis_of_1056_Chinese_individuals_using_Olink_explore_inflammation_profiling
Genes (357): ACTN4, ADA, ADAM23, ADGRE2, AGER, AGRN, AGRP, ALDH3A1, AMBN, AMN, ANGPT1, ANGPTL2, ANGPTL4, ANXA11, AOC1, ARHGEF1, ARNT, ARTN, ATP5IF1, AXIN1, B4GALT1, BACH1, BANK1, BCR, BSG, BTN2A1, BTN3A2, C1QA, CASP2, CCL11, CCL13, CCL17, CCL20, CCL21, CCL22, CCL23, CCL24, CCL25, CCL26, CCL28, CCL3, CCL4, CCL7, CCN2, CD160, CD200, CD200R1, CD22, CD244, CD276, CD4, CD40, CD40LG, CD48, CD58, CD6, CD70, CD79B, CD83, CD84, CDON, CDSN, CEP164, CHRDL1, CKAP4, CLEC4A, CLEC4C, CLEC4D, CLEC4G, CLEC7A, CLIP2, CLSTN2, CNTNAP2, COL9A1, COLEC12, CRELD2, CRHBP, CRIM1, CRKL, CRLF1, CSF1, CSF3, CST7, CTRC, CTSC, CTSO, CXADR, CXCL1, CXCL10, CXCL12, CXCL14, CXCL17, CXCL3, CXCL6, CXCL8, CXCL9, DAG1, DAPP1, DBNL, DECR1, DFFA, DGKZ, DNAJA2, DNER, DNPH1, DPP10, EDAR, EGF, EGLN1, EIF4G1, EIF5A, ENAH, ENPP5, ENPP7, EPCAM, EPHA1, EPO, ERBB3, ESM1, F2R, FABP1, FABP9, FASLG, FCAR, FCRL2, FCRL3, FCRL6, FGF19, FGF2, FGF5, FIS1, FKBP1B, FLT3LG, FOXO1, FST, FSTL3, FXYD5, GAL, GALNT3, GBP2, GLOD4, GMPR, GOPC, GZMA, GZMB, HCLS1, HEXIM1, HGF, HLA-DRA, HLA-E, HPCAL1, HSD11B1, HSPA1A, ICA1, ICAM4, IDS, IFNG, IFNGR1, IFNLR1, IKBKG, IL10, IL10RA, IL10RB, IL11, IL12B, IL12RB1, IL13, IL15, IL15RA, IL16, IL17A, IL17C, IL17D, IL17F, IL17RB, IL18, IL18R1, IL1A, IL1B, IL1R2, IL1RN, IL2, IL20, IL20RA, IL22RA1, IL24, IL2RB, IL32, IL33, IL36R, IL3RA, IL4, IL4R, IL5, IL5RA, IL6, IL7, IRAK1, IRAK4, ISM1, ITGA11, ITGA6, ITGB6, ITM2A, JCHAIN, JUN, KLRD1, KRT19, KYNU, LAIR1, LAMA4, LAMP3, LAP3, LAT, LGALS4, LGALS9, LGMN, LHPP, LIFR, LILRB4, LRRN1, LSP1, LTA, LTBR, LTO1, LY6D, LY75, LY9, MANF, MAP2K6, MAPK9, MATN2, MEGF10, MEPE, MERTK, METAP1D, MGMT, MILR1, MLN, MMP1, MMP10, MPIG6B, MVK, MYO9B, MZB1, NBN, NCF2, NCK2, NCLN, NCR1, NELL2, NFASC, NFATC1, NFATC3, NME3, NPPC, NRTN, NT5C3A, NTF3, NUB1, NUDC, OMD, OSCAR, OSM, PADI2, PAPPA, PARP1, PCDH1, PDGFB, PDLIM7, PGF, PIK3AP1, PKLR, PLA2G4A, PLAUR, PLXNA4, PNLIPRP2, PNPT1, PON3, PPP1R9B, PRDX3, PRDX5, PREB, PRELP, PRKAB1, PRKCQ, PROK1, PRSS8, PSIP1, PSMG3, PSPN, PTH1R, PTPN6, PTPRM, PTX3, RAB37, RAB6A, RABGAP1, REG4, RGS8, ROBO1, SAMD9L, SCG3, SCGB1A1, SCGB3A2, SCGN, SCRN1, SELPLG, SERPINB8, SH2D1A, SHMT1, SIGLEC1, SIGLEC10, SIRPB1, SIT1, SKAP2, SLAMF1, SLAMF7, SLC39A5, SMOC2, SMPDL3A, SPINK4, SPINT2, SPON1, SPRY2, SRPK2, STX8, SULT2A1, TANK, TBC1D5, TFF2, TGFA, TGFB1, TIMP3, TLR3, TNF, TNFAIP8, TNFRSF14, TNFRSF4, TNFSF10, TNFSF11, TNFSF12, TNFSF13, TPP1, TPSAB1, TPT1, TRAF2, TREM2, TRIM21, TRIM5, VASH1, VEGFA, VEGFD, WAS, WFIKKN2, WNT9A, YTHDF3

Column: 41467_2025_60405_MOESM6_ESM.xlsx-Supplementary_Data_4-Unnamed_1
Genes (23): ADORA1, CASR, CD28, D2HGDH, GADD45G, GATA3, GLB1, GLIS3, HBS1L, HLA-DQA2, IKZF4, IL18R1, IL4R, LPP, MUC16, NAA38, OPRL1, PPP1R11, RAD51B, RORA, STAT6, ZNF365, ZNF366

Column: 41467_2025_60405_MOESM7_ESM.xlsx-Supplementary_Data_5-Unnamed_1
Genes (29): ADAMTS4, ADCY3, APOA5, ASXL1, CCL22, CD200R1, CD36, COG6, CTBP2, ELF1, FUT5, G3BP1, HPCAL1, KLF15, MYC, NDFIP1, NFKBIA, NPR3, OVOL1, RANGAP1, SATB1, SLC7A11, SMAD2, SMAD4, TAGLN, TNFRSF8, TRPM7, WARS2, ZBTB10
